Paper: PMC9243429
Source: Rummagene, which extracts columns of genes from supplementary tables. Genes are given as human symbols even where the study used another organism, and not in the table's order.

Column: DataSheet_2.xlsx-Figure_1-Figure_1F
Caption: The names of the repository/repositories and accession number(s) can be found in the article/ **Supplementary Material**  Click here for additional data file
Genes (12): ENG, TGFBR1, HIF1A, WNT4, AKNA, DDX17, TGFB1, LOXL2, BMP2, LEF1, TGFB2, SOX9
